Paper: PMC7832033
Gene lists read by software from the paper's tables and supplementary files (Rummagene). Names were converted to human gene symbols, whatever the organism studied; row order is not kept.

Column: TEMI_A_1858176_SM9797.docx-0-Gene_symbol
Caption: Transcriptome_Supplementary_Tables_EMI_10Sep20_2.docx  Click here for additional data file
Genes (31): ACVR1B, CD160, CD22, CD72, FKBP5, GADD45A, GAS7, GPR27, HIF1A, HLA-DOA, HLA-DPB1, HMGB2, IL18RAP, IL1R2, IRAK3, ITGAM, KL, LAT, LCK, LPL, MAPK14, MGAM, NFKBIA, PER1, PLK3, PPIA, RPLP0, S100A9, TBP, TLR2, TLR4

Column: TEMI_A_1858176_SM9797.docx-1-Gene
Caption: Transcriptome_Supplementary_Tables_EMI_10Sep20_2.docx  Click here for additional data file
Genes (275): ACVR1B, ADAM9, ADGRG1, ADGRL1, ADRB2, AGMAT, AK5, AKT3, ALOX5, APBA2, APOL3, ARHGEF19, ARMC12, ARRB1, ASPH, ATP1A3, BASP1, BEX2, BLK, BTLA, CA5B, CACNA2D2, CAMKMT, CASS4, CCDC102A, CCDC28B, CCDC71L, CCDC88C, CCDC92, CCN3, CCNA1, CCR4, CD101, CD160, CD200, CD22, CD72, CD79A, CEACAM4, CEP126, CEP290, CFAP36, CHI3L2, CHIC1, CLEC4D, CLIC3, CMC1, CRIP2, CROCC, CTSO, CUL1, CXCR5, CYP4V2, CYSLTR2, DDX24, DENND2D, DNPEP, DOCK10, DUSP1, DYNLT5, DYRK2, DYSF, EARS2, EFNB1, EPHA4, ERBB2, EXOG, FAM120C, FAM227B, FAM50B, FAM53B, FAR2, FBXL16, FCER2, FCRL6, FCRLA, FKBP5, FLT3LG, GADD45A, GALNT12, GAS7, GFI1B, GIMAP6, GNAO1, GNG10, GPA33, GPR162, GPR174, GPR18, GPR27, GPR68, GRB10, GSE1, GSPT2, GZMM, HABP4, HEATR1, HIF1A, HIVEP3, HLA-DOA, HLA-DOB, HLA-DPB1, HLA-DRA, HMGB2, ICAM2, ICOSLG, IGFBP3, IL11RA, IL18RAP, IL1R2, IPO4, IRAK3, ITGA6, ITGAM, ITPKC, KIAA1328, KIF5C, KL, KLF7, KLHL3, KLHL42, KMT2A, KNOP1, KRT8, L3MBTL2, LAS1L, LAT, LBH, LCK, LDLRAD4, LDOC1, LGALS2, LHX4, LMTK3, LPAR5, LPL, LTA, LTB, MAK16, MAN1C1, MAPK14, MDC1, MERTK, MFSD6, MGAM, MLLT3, MRPL4, MS4A1, MSANTD2, MTCL2, MYBL1, MYO10, MYO1B, NARS2, NCR3, NDRG2, NFKBIA, NIPA1, NLE1, NLRP1, NMUR1, NOL6, NOM1, NOP14, OBSCN, PABPC3, PAIP2B, PARP16, PATZ1, PAX5, PAXX, PCBP4, PDGFD, PDLIM2, PDZD4, PEA15, PECR, PER1, PFKFB3, PGS1, PIGM, PIK3C2B, PIK3R6, PKIA, PLEKHO1, PLIN5, PLK3, POGLUT3, POU6F1, PPP1R13B, PPP1R3D, PRKX, PRSS23, PTER, PTGDR2, PVRIG, PYGL, PYHIN1, RALGAPA2, RANGAP1, RASGRP1, REXO4, RHOBTB2, RHOF, RNF144B, RPL32, RPS27, RPS6KA5, RPUSD2, RRP7A, S100A9, S1PR5, SARS2, SCN5A, SETD6, SFMBT2, SGPP1, SH2D3A, SH3PXD2B, SLC25A26, SLC26A6, SLC2A3, SLC4A4, SLC9A7, SMPD3, SMYD2, SNPH, SNURF, ST6GALNAC3, STK39, SULT1B1, SYCP2, TCEAL3, TCL1A, TDRD9, THTPA, TLR2, TLR4, TLR8, TMED8, TMEM229B, TMEM263, TMEM42, TPCN1, TPK1, TPPP3, TRABD2A, TRANK1, TRIM44, TRMT10B, TTC12, UBE2Q2, UNK, USP28, USP46, UTP20, VCL, VPREB3, WDFY3, XCL2, ZC3H8, ZDHHC14, ZFPM1, ZNF354C, ZNF438, ZNF483, ZNF485, ZNF527, ZNF548, ZNF571, ZNF573, ZNF683, ZNF853, ZXDA, ZXDB

Column: TEMI_A_1858176_SM9797.docx-4-Gene_ID; TEMI_A_1858176_SM9797.docx-5-Gene_ID
Caption: Transcriptome_Supplementary_Tables_EMI_10Sep20_2.docx  Click here for additional data file
Genes (28): ACVR1B, ADGRG1, CD160, CD22, CD72, FKBP5, GADD45A, GAS7, GPR27, HIF1A, HLA-DOA, HLA-DPB1, HMGB2, IL18RAP, IL1R2, IRAK3, ITGAM, LAT, LCK, LPL, MAPK14, MGAM, NFKBIA, PER1, PLK3, S100A9, TLR2, TLR4
